Paper: PMC7545341
Gene lists read by software from the paper's tables and supplementary files (Rummagene). Names were converted to human gene symbols, whatever the organism studied; row order is not kept.

Column: CTM2-10-e185-s002.xls-Differentially_expressed_lncRNA-Gene_name
Caption: Supporting information  Click here for additional data file
Genes (233): ACAP3, ACOXL, ACP1, ADORA3, AFP, AHCY, AMOTL1, ANKRD11, AP1G2, AP3S1, API5, ARHGAP15, ARHGAP27, ARHGAP35, ARIH1, ARIH2, ARPP21, ASAP2, ATP13A5, ATP6AP2, ATP6V0A4, ATR, B4GALNT1, B4GALT3, BATF2, BBOF1, BLK, BMP2K, CACNA2D3, CARD9, CARMIL1, CASD1, CASP7, CATSPERE, CCDC126, CCDC93, CCN1, CCZ1B, CD33, CDC42BPG, CDC7, CDIN1, CDK11A, CENPK, CEP89, CHD1, CIZ1, CLEC2L, CNGB3, CNIH4, COL7A1, COPS6, COPS7B, COPZ2, CRACR2B, CTDSP2, CYB561D2, DCAF16, DDX18, DDX3X, DLGAP1, DMKN, DOCK1, EFCAB13, EPS15L1, ERBB2, ERC2, FAIM, FAM107A, FAM117B, FAM76B, FAR2, FER, FLCN, FLYWCH1, FMC1-LUC7L2, FTSJ3, GALNS, GGA2, GIMAP2, GLIS3, GNLY, GPR156, GRAMD2A, GSK3A, GSTK1, GTF2F2, HDAC3, HHIPL2, HSP90B1, HSPBAP1, HSPE1, IFI27L2, IFT122, IFT172, IKBKG, IL4R, IQCE, IRF1, ISG20, ITM2A, JMJD1C, KCNH3, KCNIP3, KHDRBS3, KLHDC2, LCN10, LEF1, LPGAT1, LRRC75A, LYRM4, MAPKAPK3, MARF1, MAU2, MBD1, MBOAT2, MEPCE, MFSD2B, MGRN1, MIPEP, MRPL38, MRPL52, MS4A7, NABP1, NCOA6, NEIL1, NLRC5, NOL11, NUP205, NUP43, OTUB1, OTX1, P2RX1, P2RY8, PAPOLA, PDCD6IP, PDE1C, PDE4DIP, PDE7A, PDGFA, PHF20L1, PI4K2B, PIGB, PIGC, PITPNM1, PLEKHG6, PLEKHO1, PPL, PPP2CB, PPP2R2A, PPP2R5C, PPP4R1, PRKAB1, PRKRA, PROSER2, PSD, PTMA, QRSL1, RAB17, RABGGTB, RBM4B, RCE1, RHBDF1, RNASEH2B, RNF141, RPL38, RPS13, RPS14, RPS27L, RPS6KB2, RPS8, RUVBL1, SETX, SGIP1, SIL1, SKIC8, SLC19A1, SLC30A3, SLC31A2, SLC38A10, SLC38A6, SLC43A2, SLC4A1AP, SNAP23, SPCS3, SPPL3, SPX, SRRM2, SRSF7, STK11, SUN1, TAL1, TCEAL1, TFG, THAP4, TLE4, TLK2, TMEM179B, TMEM40, TMEM54, TNFRSF25, TNFSF4, TNIP1, TNNT2, TOMM40L, TRABD, TRIM29, TRMT112, TRPV2, TSPAN5, TXN, TXNIP, TYK2, UBA52, UFC1, URI1, USP20, UST, VAC14, VDAC2, VPS26C, VPS8, WDR64, WWOX, YKT6, ZDHHC11B, ZFYVE21, ZIC1, ZNF226, ZNF512, ZNF611, ZNF75A, ZNF846

Column: CTM2-10-e185-s002.xls-Differentially_expressed_mRNAs-Gene_Symbol
Caption: Supporting information  Click here for additional data file
Genes (106): ACTL6B, ADI1, ARFRP1, ARRDC3, ASTL, ATG12, ATOH1, ATP1A3, BNIP1, C12orf42, C1QC, CAMK1D, CAPNS2, CAV2, CCL19, CD300A, CDX1, CEP170B, CETP, CHRM2, CIB2, CLCF1, CPT1A, CYP4F2, DDTL, DEGS2, ELAVL1, FEM1A, FGF17, FXYD3, GPAT2, GPR132, GRAPL, H2BC11, H3C12, HAND1, HLA-DPA1, HLA-DPB1, HTR3D, ISY1, KLHDC8B, KRTAP19-7, KRTAP4-12, LBP, LCE3A, LGALS13, LRRN4, LSMEM1, MED10, MEI1, MRPS9, NBPF6, NOL4L, NPAS2, NPM1, NRAS, NT5C1A, NUDT10, NUDT22, OMP, OR1M1, OR2AT4, OR2V2, OR3A1, OR52N4, OR56A4, OR6T1, OSER1, P4HA2, PCED1A, PCNP, PCP2, PCYT1B, PLA2G10, PPA1, PRLHR, RRP7A, RSL24D1, RTL8C, SLC25A28, SLC25A47, SNAI1, SNU13, SNX33, SOX14, SSTR3, TAF7, TAS2R41, TCIM, TCTN1, TEX28, TLX3, TMC7, TMCC3, TMEM154, TPGS2, TRHR, TRIAP1, TTLL1, TXNL4B, WDR77, YWHAE, ZC3H10, ZNF273, ZNF324, ZNF586
